Paper: PMC8820482
Source: Rummagene, which extracts columns of genes from supplementary tables. Genes are given as human symbols even where the study used another organism, and not in the table's order.

Column: fgene-12-787800.nxml--Gene_name
Caption: that the expression level of YTHDF3 was up-regulated (FC > 2, p < 0.05, **Table 8**)  Expression of m6A methylated regulatorZC3H13RBM15KIAA1429METTL3METTL14WTAPFTOALKBH5YTHDF1YTHDF2YTHDF3YTHDC1YTHDC2HNRNPC
Genes (10): SETBP1, ITIH5, TSC22D3, TENT5C, DVL1, PGC, MYH11, JUN, C7, PLCG2

Column: fgene-12-787800.nxml--Gene
Genes (14): METTL3, YTHDF3, HNRNPC, YTHDC1, YTHDC2, YTHDF2, ZC3H13, YTHDF1, WTAP, METTL14, RBM15, ALKBH5, FTO, VIRMA
